Source: Rummagene, which extracts columns of genes from supplementary tables. Genes are given as human symbols even where the study used another organism, and not in the table's order.

Genes (11): CALD1, CD44, GHRHR, KIAA1217, MUC1, PHF6, SF3B4, SRSF5, TCF4, TPM1, VCL
Column: cmar-13-4509.nxml--Gene
Caption: The names of the genes and details of the splicing events are given in **Table 1**  Splice Variants Which May Be Used as Biomarkers and Therapeutic Targets in Esophageal CancerCALD1CD44Cyclin D1FIRGFGGHRHRKIAA1217LCN2, NGALLOXL2 Lysyl oxidase-like 2MAGE-A10MUC1PHF6SF3B4SRSF5TCF4TPM1VCL

Paper: PMC8186946
